Paper: PMC12095106
Gene lists read by software from the paper's tables and supplementary files (Rummagene). Names were converted to human gene symbols, whatever the organism studied; row order is not kept.

Column: 40798_2025_856_MOESM1_ESM.docx-0-Search_number
Genes (17): RPS25, PSMD1, RPS29, RPS26, RPS19, RPS21, RPS16, RPS15, RPS17, RPS27, RPS13, RPS18, RPS20, RPS5, RPS28, RPS24, RPS23
